Paper: PMC8327882
Gene lists read by software from the paper's tables and supplementary files (Rummagene). Names were converted to human gene symbols, whatever the organism studied; row order is not kept.

Column: supp_mcs.a006100_Supplemental_Table_S2.xlsx-DEGs_Parietal_vs_Temporal-Gene
Caption: Supplemental Material
Genes (1104): ABCC8 ABRAXAS1 ABTB3 ACAN ACAP1 ACBD3 ACP5 ACTA2 ACTN2 ACTR3 ACVR1 ADAM12 ADAM19 ADAM8 ADAM9 ADAMTS10 ADAMTS2 ADCY1 ADGRE5 ADGRL4 ADTRP AEBP1 AFAP1 AGER AGPAT2 AHR AIM2 AJUBA AKAP17A ALDH18A1 ALDH1L2 ALG2 ALPK2 ALPL ANGPTL1 ANGPTL4 ANK3 ANKH ANKRD34C ANO1 ANO6 ANO9 ANPEP ANTXR1 ANTXR2 ANXA1 ANXA2 APCDD1L APLP2 APOL1 AQP3 ARAF ARF4 ARF6 ARHGAP28 ARHGEF15 ARHGEF19 ARHGEF5 ARPC1B ARPC2 ARRDC3 ARSI ASPHD1 ASPM ASPN ASPRV1 ASTN1 ATF3 ATP11B ATP13A3 ATP2A3 ATP2C2 AURKB AVPR1A B2M B3GAT1 B4GALNT4 BACE2 BAG2 BCOR BDKRB2 BFAR BGN BICC1 BIRC3 BIRC5 BMP3 BMP4 BMP8B BRIP1 BROX BTF3 BTLA BTN3A3 C14orf39 C1QTNF2 C1QTNF6 C1QTNF7 C1R C1RL C1S C3orf18 C5AR2 C5orf15 C6orf132 CABP1 CACNA1A CACNG7 CALCR CALCRL CALD1 CALHM2 CALHM6 CALU CAPZB CASP4 CASP6 CAST CAVIN3 CBFB CBLB CCDC183 CCDC73 CCKAR CCL3 CCL3L3 CCL4L2 CCL5 CCN1 CCN2 CCN5 CCNJ CCR2 CD151 CD163 CD164 CD1A CD1C CD1D CD1E CD2 CD200R1 CD207 CD247 CD248 CD276 CD28 CD34 CD36 CD3D CD3E CD3G CD48 CD5 CD52 CD55 CD59 CD63 CD70 CD74 CD8A CD93 CD96 CDC42EP3 CDC42EP5 CDC45 CDCA2 CDCA4 CDCP1 CDH10 CDH11 CDH5 CDON CEACAM4 CELSR1 CELSR2 CEND1 CENPE CENPF CEP55 CFAP263 CFAP300 CFAP74 CFH CFHR3 CFI CGGBP1 CGN CH25H CHAD CHEK2 CHRNA6 CHST13 CHSY1 CHSY3 CIART CILP2 CIMAP1B CITED2 CKAP4 CLDN23 CLEC11A CLEC2B CLEC4A CLEC4E CLEC5A CLIC4 CLMP CLNK CMKLR1 CMKLR2 CNN2 CNPY4 COL10A1 COL11A1 COL12A1 COL13A1 COL15A1 COL16A1 COL18A1 COL1A1 COL1A2 COL22A1 COL3A1 COL4A1 COL4A2 COL5A1 COL5A2 COL6A1 COL6A2 COL6A3 COL8A1 COL8A2 COLEC12 COMP COPZ2 CORIN CPA6 CPNE9 CPT1A CPXM1 CPXM2 CREB3L1 CRIP1 CRTAM CRYBG1 CSPG5 CTHRC1 CTNNAL1 CTSC CTSK CTSL CTSZ CTXN2 CXCL10 CXCL11 CXCL12 CXCL13 CXCL14 CXCL9 CXCR3 CXCR6 CYP1B1 CYP26A1 CYTIP CYYR1 DACT3 DCBLD2 DCN DDOST DGAT2 DKK1 DLX3 DLX5 DMP1 DNAH14 DNAH2 DNAJC13 DNAJC28 DNASE1L3 DNMBP DOCK3 DOK2 DPP4 DPT DPYD DRAM1 DRC5 DSC2 DSE DTX3L DUSP1 DUSP5 DZIP1L EBF1 EBF2 EBF3 ECE1 EFCAB13 EFEMP2 EFNB1 EFR3B EGFL6 EGR1 EGR2 EHBP1L1 EHD4 EIF2A ELK3 ELK4 EMILIN1 EMILIN2 EMP1 EMP2 ENG ENPEP ENPP1 ENTPD7 ENTREP2 EPHA2 EPHA3 ERBB2 ERLIN1 ERN1 ERRFI1 ESR2 ESYT2 ETS1 EVA1B EVC EVC2 EXOC3L2 EXT1 EXT2 EYA1 F13A1 F2RL3 FABP7 FAM111B FAM114A1 FAM117A FAM180A FAM20A FAM241A FAP FAT4 FBLIM1 FBLN1 FBLN2 FBN1 FBN2 FCER1A FCGR2C FGD5 FGF7 FGFR1 FHOD1 FJX1 FKBP10 FKBP7 FLNB FMOD FN1 FNDC1 FNDC3A FNDC3B FOS FOSB FOSL1 FOSL2 FPR3 FRMD7 FRRS1 FST FSTL1 FUCA1 FXYD5 FZD1 FZD7 GABPA GADD45B GADD45G GALM GALNT5 GAPT GAS1 GBP3 GBP5 GCDH GDI2 GDPD3 GFI1 GINM1 GJA5 GJB2 GLB1L GLG1 GLI1 GLIPR1 GLMP GLT8D1 GLT8D2 GMDS GNG11 GNS GPC4 GPI GPIHBP1 GPNMB GPR141 GPR171 GPR174 GPR179 GPR68 GPR75-ASB3 GPR82 GPRC5A GPX8 GRM4 GRN GSC GSDMD GSTP1 GTSE1 GUSB GXYLT2 GZMA GZMB GZMH GZMK H2AC11 H2BC13 HAGHL HAPLN3 HEXB HFE HK3 HLA-A HLA-B HLA-C HLA-DMA HLA-DPA1 HLA-DPB1 HLA-DQA1 HLA-DQB1 HLA-DQB2 HLA-DRA HLA-DRB1 HLA-DRB5 HLA-F HLA-G HLX HMCN1 HMGB2 HOXD8 HS3ST2 HSD17B11 HSPA5 HSPG2 HTRA3 IBSP ICMT ICOS ID1 IDE IDO1 IER2 IER3 IER5L IFI16 IFI30 IFITM1 IFITM2 IFITM5 IFNGR2 IGF2BP2 IGF2R IGFBP2 IGFBP4 IGSF10 IHO1 IKBIP IKZF3 IL10RB IL18R1 IL1R1 IL21R IL27RA IL2RA IL2RB IL2RG IL3RA IL4R IL7R INHBA INKA2 INSC INSRR INSYN1 IQGAP1 IRF1 IRF2BP2 IRF7 IRX2 ISLR ITGA1 ITGA10 ITGA11 ITGA3 ITGA4 ITGA5 ITGB1 ITGB3 ITGBL1 ITK ITPR3 ITPRIPL2 JAML JCHAIN JUN JUNB KANK2 KAZALD1 KCNJ15 KCNK10 KCNK15 KCNK17 KCNK5 KCNK6 KCNN1 KCNN4 KDELR2 KDELR3 KIF20A KIF23 KIF4A KIF5A KIRREL1 KLF10 KLF4 KLF5 KLF6 KLRD1 KNL1 KRT10 KSR2 LAMA4 LAMB1 LAMC1 LAMP5 LAPTM4A LCP1 LDAF1 LEF1 LENG9 LEPROT LEPROTL1 LGALS1 LGALS3 LIF LILRB2 LILRB3 LIMA1 LIMS1 LIN9 LIPE LMAN1 LMAN2 LMF2 LMNA LOXL1 LOXL4 LPAR3 LPCAT3 LPL LRRC15 LRRC32 LSP1 LTBP1 LTBP2 LTBP4 LTBR LUM LXN LYLDT1 LYPD1 LYSMD3 LYZ MAB21L2 MACC1 MACROH2A2 MAFB MAMDC2 MAN1A1 MAN2B1 MANF MAP3K6 MAPK1IP1L MARCHF7 MARVELD1 MATN4 MB MBNL1 MCF2L MCMBP MCOLN2 MCTP2 MDFI MDFIC MDK METRNL MFAP2 MFAP4 MGAT2 MICA MIMS2 MKI67 MME MMP11 MMP13 MMP14 MMP19 MMP2 MMP9 MMRN2 MOCOS MPZL3 MRC2 MREG MRGPRF MS4A4E MSC MTMR11 MVK MVP MXRA5 MXRA7 MXRA8 MYADM MYBPC2 MYC MYH9 MYL12A MYL12B MYL9 MYO16 MYO1B MYO1C MYO1D MYO1G MYO3A MYRIP NABP1 NAMPT NAT1 NBL1 NCF4 NCOR2 NEDD9 NEFH NEUROD6 NFATC4 NFKB2 NFKBIZ NGB NHS NHSL2 NID1 NID2 NKX3-2 NLRP12 NME8 NNMT NOD2 NOS1AP NOS3 NOTUM NPR1 NR4A1 NR4A2 NRP1 NRP2 NT5DC2 NTN1 NUDT4 NUPR1 NUSAP1 OAF OLFML1 OLFML2B OLFML3 OMD OMG ONECUT2 OSMR OSR2 OSTC OTP P3H1 P3H3 P3H4 P4HA1 P4HA3 P4HB PANX3 PAPPA PARD6G PARP4 PARPBP PARVA PCLO PCOLCE PDE5A PDGFC PDGFD PDGFRL PDIA3 PDIA5 PDIA6 PDK4 PDLIM1 PDLIM4 PDLIM7 PDZRN3 PDZRN4 PECAM1 PGBD5 PHETA2 PHEX PHLDA2 PHLDB2 PHOSPHO1 PI15 PLA2G4C PLA2R1 PLAAT1 PLAGL1 PLAT PLAU PLAUR PLBD1 PLCB1 PLEK2 PLEKHA4 PLEKHG4 PLOD1 PLOD2 PLSCR1 PLVAP PLXND1 PMEPA1 PML PODNL1 PODXL POFUT4 POGLUT2 POGLUT3 POSTN PPFIA4 PPFIBP1 PPIB PPIC PPM1E PRDM6 PRDX4 PRF1 PRKCH PRKCQ PROM2 PROS1 PROSER2 PRRC1 PRRX1 PRRX2 PRSS23 PRSS35 PSME1 PSMG2 PTER PTGER2 PTGER4 PTGFR PTGIS PTH1R PTK7 PTPN22 PTPN7 PTTG1 PYCR1 QDPR RAB27A RAB38 RAB3B RAB7B RAC2 RACK1 RAI14 RALGDS RAPGEF4 RARA RARB RARG RARRES1 RASAL1 RASGEF1B RASL10A RASL10B RBM7 RBMS1 RBP4 RCN1 RCN3 RDH16 RECQL REEP3 REEP6 RGN RGS13 RHBDF1 RHBDL1 RHOD RHOJ RIPPLY2 RNF128 ROR1 ROR2 RPL10 RPL10A RPL11 RPL22L1 RPL23 RPL35A RPL7A RPLP0 RPN1 RPS14 RPS4X RPS6 RPS6KA3 RPS8 RRM2 RSPO1 RSU1 RUNX2 RUNX3 RXFP1 S100A11 S100A4 SACK1G SAMD11 SAMD9 SAT1 SAV1 SBNO2 SCARF2 SCN7A SCN9A SCUBE1 SDC1 SDC2 SEC24D SEC31A SEC61A2 SECTM1 SEL1L3 SELE SELENOF SELENOM SELP SEMA3C SEMA3F SEMA4D SERPINA1 SERPINB8 SERPINE1 SERPINF1 SERPINF2 SERPING1 SERPINH1 SGMS2 SH2D4A SH3BGRL3 SH3GL2 SHC4 SIGLEC15 SIRT3 SIX2 SIX4 SKA1 SKIL SLAMF6 SLAMF7 SLAMF8 SLC10A3 SLC10A4 SLC17A9 SLC18A2 SLC22A10 SLC25A24 SLC26A9 SLC27A5 SLC29A1 SLC29A4 SLC30A7 SLC35C1 SLC35D1 SLC35F5 SLC38A2 SLC38A4 SLC50A1 SLC66A3 SLC67A1 SLC9B2 SLC9D1 SLCO2A1 SLFN11 SLFN12 SLFN5 SLIT2 SLIT3 SMAD9 SMAGP SMARCE1 SMOC2 SMPDL3A SNAI2 SNED1 SNTB2 SNX2 SOCS3 SOX5 SP1 SP100 SP7 SPARC SPDEF SPEF1 SPHK1 SPHK2 SPINT1 SPOCD1 SPON1 SPON2 SPPL2A SPRY1 SPTA1 SRGAP3 SRPRA SRPRB SRPX2 SRRM3 SSR2 SSR4 ST14 ST8SIA2 STAT6 STC1 STEAP4 STIM2 STING1 STK26 STN1 SULF1 SUMF1 SURF4 SVEP1 SVIL TACC3 TACSTD2 TBC1D8B TBX2 TBX21 TBXA2R TCEA3 TCEAL9 TCF7 TCIM TCIRG1 TCTN3 TDRD1 TEAD2 TEAD4 TECTA TENT5A TENT5C TES TEX14 TFAP2A TFPI TFPI2 TGFB1I1 TGFBI THBD THBS1 THBS2 THBS3 TIMP1 TIMP2 TK1 TLCD2 TLCD3B TLL1 TLR8 TM4SF1 TM4SF19 TM9SF2 TM9SF3 TMCC2 TMED2 TMED7 TMEM101 TMEM102 TMEM200B TMEM35A TMEM39A TMEM43 TMEM45A TMEM50A TMEM63C TMEM87B TMEM98 TMPRSS5 TMT1B TNF TNFAIP3 TNFAIP8 TNFRSF11A TNFRSF11B TNFRSF12A TNFRSF14 TNFRSF8 TNFRSF9 TNFSF10 TNFSF11 TNFSF15 TNK2 TP53I11 TP63 TPBG TPM2 TPM4 TPRN TPT1 TPX2 TRAM1 TRAM2 TRIB2 TRIM67 TRIP10 TRMT5 TROAP TRPM7 TRPV2 TRPV4 TSHZ3 TSKU TSPAN18 TSPAN9 TTK TUBB6 TUSC2 TWIST1 TYMP UACA UBE2Q2 UBTF UGDH UNC5B UXT VANGL1 VCL VDR VENTX VIM VIT VKORC1 VMP1 VNN1 VSIG10L VSTM4 WARS1 WBP1L WIPF1 WNK4 WWTR1 XBP1 XCR1 XXYLT1 YBX3 YME1L1 ZBBX ZDHHC11 ZDHHC5 ZFP36 ZGRF1 ZIM2 ZNF267 ZNF425 ZNF436 ZNF607 ZNF618 ZNF70 ZNF713 ZWINT

Column: supp_mcs.a006100_Supplemental_Table_S2.xlsx-DEGs_Temporal_vs_Temp_Polar-Column1
Caption: Supplemental Material
Genes (672): ABCA1 ABCA12 ABHD2 ACOT11 ACP5 ACSS3 ACTN2 ADAM33 ADAMTS16 ADGRL3 ADPRHL1 ADRA2C AGMO AHDC1 AHNAK ALPL ALS2CL AMH ANGPT2 ANKRD10 ANP32E ANPEP AP1S2 APOB APOOL AQP5 ARC ARHGAP11A ARHGAP11B ARHGAP28 ARHGAP33 ARHGEF17 ARHGEF19 ARL2BP ARL4A ARL4C ARL6IP1 ARRDC2 ASAP3 ASNS ASS1 ATAD2 ATAD3C ATOH8 ATP2B4 ATP6V0A2 AURKA AZGP1 B4GALT5 BAG3 BARX2 BCL11A BCL11B BIRC5 BLM BMP2 BMP3 BMP4 BMP8A BMP8B BMPR1A BORA BRINP2 BTD C11orf87 C14orf132 C1QTNF7 C5AR2 C6orf141 CA5B CA9 CABIN1 CACNA1G CACNG4 CALCR CATSPERT CAVIN3 CBX3 CCDC117 CCDC120 CCDC39 CCDC80 CCKAR CCL19 CCN5 CCNA2 CCNE2 CD109 CD1A CD1E CD207 CD274 CD55 CD81 CDCA2 CDCA5 CDCA7L CDH15 CDH23 CDH6 CDK5R1 CDK6 CDKN2C CDON CENPA CENPE CENPI CENPN CENPU CEP295NL CH25H CHAD CHEK1 CHMP4C CHSY3 CIP2A CKAP2 CKAP2L CKS2 CLASP1 CLCF1 CLDN12 CLMP CMKLR2 CNR1 COL11A2 COL27A1 CORO6 COX6B2 CPE CPED1 CPN2 CPNE3 CREB5 CRIP2 CSRNP3 CTDSPL CTSK CXCL6 CYGB CYP26B1 CYS1 DAPK2 DBF4 DBNL DEPDC1 DEPDC1B DHCR24 DHX8 DIAPH3 DIPK1B DIXDC1 DLX3 DLX5 DLX6 DMP1 DMRTA2 DNAJA4 DNAJB4 DONSON DPF3 DPT DRD1 E2F1 E2F7 E2F8 EFNA5 EGFL6 EHD3 ELOVL6 EMILIN1 EN2 ENTPD3 EPB41L2 ERI1 ERI2 ESCO2 ESR1 ESYT3 ETS2 ETV1 ETV4 EXO1 EXPH5 EXT1 EZH2 FAM171B FAM184B FAM221A FANCF FANCI FAT3 FAT4 FBXL22 FBXO22 FGFBP2 FHIP1A FKTN FLNB FOSB FOXN3 FPR1 FREM3 FRMD6 FRMPD4 FXYD5 FZD1 FZD6 GABPB2 GABRG3 GALNT3 GFRA2 GHR GINS1 GINS2 GJA1 GJB2 GLDC GLI2 GLRA3 GNG3 GNG4 GNG7 GNPDA1 GOLIM4 GPR68 GPR88 GREM2 GRIN2A GRK3 GYG2 H1-3 H2AC16 H2AC6 H2AC8 H2AX H2BC21 H2BC5 H2BC9 H3C3 H3C6 H3C7 H3C8 H4C13 HAAO HDAC5 HECA HEPH HGSNAT HHIPL2 HIP1 HIVEP2 HJURP HLA-DQB2 HMCN2 HMGB1 HMGB2 HMGN1 HOPX HOXB3 HOXB5 HSPA13 HSPA1A HYAL1 IBSP ID1 ID3 ID4 IDH1 IFT81 IGF2BP3 IGSF10 IGSF9B IL11RA IL7R ILDR2 INAVA INPPL1 INSC INSM1 INSRR IPO9 IRX3 IRX5 ISM1 ITGA10 ITGA7 JAK1 JDP2 JHY JMY JUP KANK4 KCNJ15 KCNK2 KCNQ5 KDM7A KIAA0930 KIAA1614 KIAA1671 KIF15 KIF23 KIT KL KLF13 KLF2 KLF4 KLHDC8A KLHL21 KLHL3 KNL1 KNSTRN KREMEN1 LDB2 LDLRAD3 LDLRAP1 LGR6 LIFR LIMK2 LIPH LLPH LMO2 LMO7 LPAR1 LPAR3 LPAR4 LRRC15 LRRC3 LRRC75A LRRC8E LSM5 LSM8 LTBP4 LUZP1 LYNX1 LYPLA1 MAD2L1 MAF MAP2K6 MAPKAP1 MATK MCUB MED13L MEF2D MEGF6 MEIS2 MEPE MIPOL1 MKX MME MMP13 MMP7 MND1 MPP7 MPV17L MRGPRF MSI1 MTAP MTHFD1 MTMR3 MXD4 MXRA8 MYBL2 MYL3 MYLK MYO18A MYO1D NAALAD2 NCAN NDNF NEK7 NELL1 NEMP1 NFATC1 NFKBID NHSL3 NINL NKD2 NKX2-2 NNAT NOP53 NOTUM NOX4 NPHS1 NR4A1 NR4A2 NR4A3 NSD2 NT5C3A NTRK1 NUDT4 NUF2 NUMA1 NUP210 NXN NYAP2 OCIAD2 ODC1 OIP5 ORC6 OSGIN2 OTUD1 OTUD6B OXCT1 PACS1 PAMR1 PANX3 PAPLN PAQR7 PARD3 PAX1 PAXBP1 PCDH7 PCNA PCSK9 PDE10A PDE4C PDE7B PDGFRA PDGFRL PDPN PDZD7 PDZRN4 PER2 PER3 PGAP1 PHF19 PHLDB2 PHOSPHO1 PIMREG PLA2G5 PLCL2 PLD1 PLEC PLEKHA5 PLEKHG4 PLEKHH2 PLK4 POC1A POLR3H POU3F1 POU3F2 PPFIA3 PPFIBP1 PPIA PPP1R13L PPP3CA PRC1 PRELID3B PRELP PRKG1 PROX1 PRR5 PRRX2 PRSS35 PRX PTCD3 PTGER3 PTH1R PTP4A3 PTPN21 PTPN3 PTPRD PTPRM PTPRZ1 PUM1 PWWP2B PYGL RAB20 RAB27B RACGAP1 RAD51AP1 RAI2 RAMP3 RASAL1 RASGEF1A RB1 RBFOX2 RBM20 RBM47 RERG RFC3 RFC4 RGS4 RGS6 RHPN1 RMI2 RNFT2 ROBO2 RTN4RL1 RTTN S100A13 S100A8 S100A9 SAMD11 SARM1 SAV1 SCIN SDK2 SELENOP SELPLG SEMA3B SEMA3D SEMA4A SEMA5B SEMA6C SERPINB6 SERPINF1 SGO1 SGO2 SH3BP5 SH3PXD2A SH3RF2 SHCBP1 SHH SIDT2 SIRAL2 SIX5 SKA1 SKA3 SLC1A3 SLC29A4 SLC38A2 SLC43A1 SLC44A3 SLC44A5 SLC7A2 SLC8A3 SLC9B2 SLCO2A1 SLCO3A1 SLF2 SLIT2 SLITRK6 SLK SMAD3 SMAD6 SMAD7 SMAD9 SMC2 SMCHD1 SMPD3 SMS SNAI1 SNED1 SNTG1 SNX29 SNX33 SOCS4 SOD3 SP7 SPAG5 SPARCL1 SPC24 SPC25 SPEF2 SPESP1 SPRY2 SSBP3 SSC5D STAT6 STIL STIM1 STK26 STK32C STXBP5 STXBP6 SUFU SVEP1 SYDE2 SYNE3 SYT1 SYT4 TACR1 TBC1D10A TBC1D22A TBC1D31 TBL1X TCEA3 TCF20 TCF7L2 TDRD1 TENM3 TENT5C TFAP2C TGFA THBS1 TICRR TLCD2 TLE3 TLE6 TLK1 TMED5 TMEM100 TMEM132E TMSB4X TNFRSF11B TNK1 TNRC6B TOB2 TP53I11 TPCN2 TPPP3 TRAF4 TRIB3 TRIM17 TRIM24 TRIM8 TRIO TRPM4 TRPM8 TSC22D3 TSLP TSPAN18 TTC28 TUBA1B TUBE1 TWIST1 TYMS UBASH3B UBE2C UBE2QL1 UBE2T UBR7 UHRF1 UNC5C VAT1L VCAM1 VDR VIT WDR76 WNT16 WNT2B WNT5B WNT7B WSCD1 WSCD2 XKR8 XRCC2 YAE1 YAP1 YPEL2 ZBED1 ZBTB7C ZFHX3 ZFP37 ZNF107 ZNF121 ZNF260 ZNF268 ZNF280D ZNF367 ZNF385D ZNF426 ZNF43 ZNF433 ZNF438 ZNF439 ZNF441 ZNF521 ZNF561 ZNF626 ZNF627 ZNF681 ZNF724 ZNF726 ZNF730 ZNF736 ZNF738 ZNF92 ZRANB1 ZYX
